Paper: PMC12244170
Gene lists read by software from the paper's tables and supplementary files (Rummagene). Names were converted to human gene symbols, whatever the organism studied; row order is not kept.

Column: main.nxml-Table_1-Protein
Genes (12): ZDHHC5, GHRHR, STIM2, CAMK2B, NHLH1, EFCAB6, GRIA1, MPHOSPH9, BACH2, RTN1, TFR2, MGMT

Column: main.nxml-Table_2-Human_gene; mmc1.xlsx-15_Final_novel_PPI_core_genes-Final_novel_PPI_genes_with_core_like_properties
Genes (25): MAT2A, TSPOAP1, MPI, SBF1, AVEN, PAK1, TSPYL2, ARIH1, SNRNP70, MARCHF6, NTRK2, FKBP10, MIB2, GPCPD1, CLK2, ATP5F1B, SPOCK1, TSPAN13, TLCD3B, CTSA, SNX14, RGL1, TANC2, TPM1, CS

Column: main.nxml-Table_3-Human_gene; mmc1.xlsx-15_Final_novel_PPI_core_genes-Unnamed_1
Genes (6): ABI2, BRD4, CCSAP, TANC2, FRRS1L, CAMK1

Column: mmc1.xlsx-1_PPI_gene_information-Human_Gene_Symbol
Genes (198): XKR5, CPE, MICAL2, IFI44, MDK, DUSP12, N4BP3, HNRNPAB, TMEM116, BOC, NTF4, CEBPZ, TRIM31, LAPTM4A, GATM, FAM162A, HNF4A, SLC24A4, SMARCD2, NDUFS7, NDRG1, SLC9A4, HUNK, DKKL1, RASAL3, BEND3, PALD1, TOX3, FBXO10, BMP10, CYTIP, MTMR3, PRKCH, CRYBG1, FCGR2A, C9, ITGBL1, MYC, MPZ, ASPA, RUNDC3A, STIM2, GRIA1, PTDSS1, LEF1, OLIG1, NEMP2, ATF7, CLPTM1L, ECT2, SFR1, CLMN, GHRH, SYPL1, HMBS, NAB2, ABCE1, COPS7A, SIRPA, FRRS1L, CAV3, CHCHD7, SRSF11, CDC7, NHLH1, STARD10, SMARCB1, EEA1, VGF, CGN, MRGPRX1, PARP1, FBXO22, FFAR2, POC5, ADNP2, DBNDD2, SESN1, ECM1, SPX, PMPCB, ARRB1, IAH1, POLE2, TMEM203, YIPF5, CTC1, UBOX5, SLC52A2, TYK2, POC1A, SLC44A1, ZDHHC5, CABP5, CYB5D1, SLC7A8, AADAC, PRKAB1, NEURL4, KLK14, IL33, CASKIN1, CNPPD1, CDC27, TAX1BP3, GAD2, GDPD5, KARS1, TMPRSS6, ATP6V1B1, PRKD2, BEX1, HEMGN, PRR15L, CHCHD1, TCTN1, TTC28, CLSTN2, ABI2, ARL8B, CBX2, SH3GL2, ARHGEF12, MIPOL1, SORBS2, APMAP, DUSP16, SENP7, KDM1A, ERCC3, RTN1, SETD2, SPIN1, SLC7A2, NKG7, ABCA13, LRRC2, FMNL2, PTPRA, LMOD3, COLEC10, TDO2, RIMKLB, HOOK3, EIF2A, TMEM50B, SLC24A5, CAMK2B, GDF15, ADRA2A, MPHOSPH9, EPB41L4A, FITM2, PRAG1, NUP133, STBD1, MGMT, NCAM2, NOTCH3, CSHL1, POLR3A, TFR2, LAPTM4B, L3MBTL3, SETBP1, NDUFB9, CLVS1, EZH1, DCXR, ATP6V1C1, BACH2, DNAJB12, CABP4, SPRED3, PTP4A1, GHRHR, PANX2, EFCAB6, MLLT6, LONP1, ZGPAT, EFR3B, EPHA5, EOMES, ARRDC1, GPR22, ZZEF1, GINM1, CAMK1, CNDP2, LRRTM1, ALKBH8, CPEB4, ZNHIT6, TMEM41B, COL1A2, BNC2, NME6

Column: mmc1.xlsx-7_Extended_PPI_-_URVs-Unnamed_10; mmc1.xlsx-11_WGCNA_ultra-rare_variants-midnight_blue_M1
Genes (14): S100P, PCLO, FBXO34, CHD5, BSN, GRIA3, ZC3H12B, ABHD13, ARHGEF4, RYR2, TSC22D1, ADGRL1, GRIN2A, TRIO

Column: mmc1.xlsx-10_WGCNA_SZ_common_variants-5_modules_with_common_variant_enrichments
Genes (457): CTSB, MAPK9, HPS6, PROK2, ANKRD13D, SYT9, C1orf53, MTFMT, NEXN, DQX1, ZNF517, ACOT8, FAM110A, GDF10, LEF1, MAPK8, MIMS2, STPG1, MOB4, ZBTB45, IPCEF1, UXS1, FEM1C, BRF2, ROBO1, SLC37A3, PIP4K2C, MAP4K2, RETREG3, HSD17B1, ITSN2, ADGRD1, CPLX3, FAM20A, YPEL5, AP2A2, GET3, TIMM44, DOP1A, GSTO2, RRP9, COL4A3, TRPC1, OXGR1, DHX58, EID2, ANKEF1, EVL, PLAGL1, DEFB1, CLDN12, KRT31, CTPS1, PTPA, RASL11A, TSC22D2, ASB2, TPX2, TLK1, HEBP2, ADGRB1, CITED2, ASCL2, PPP5C, NAT14, RPP14, FZD8, SPDEF, COL23A1, DNAJC30, THSD4, VWC2L, SLC8A3, PRKG2, DTX2, C22orf39, STK24, GALNT14, PIP4P1, TPD52, DNAJB14, ZNF142, KIRREL3, AMOTL1, ZNF554, STUB1, SRC, KCNH5, SENP3, CCAR2, GBX2, DPYS, TCEA2, SH3KBP1, LHX9, RAD18, SPRYD7, MEX3B, ATG5, COL4A4, PSCA, RIC3, CHRNA3, AKR1C3, MCOLN1, AFTPH, NOG, OTUB1, GNG13, HES4, PPP1R17, PIK3CD, PNMA6A, MYO1B, TBC1D22B, KITLG, INPP4B, PRKAG1, LGALS3, CYTH2, PCDHB10, CPNE7, CDC34, ASH2L, ZNF425, PPM1J, PPID, VAV3, NKD1, ZFP1, MAMDC2, MDH2, RASSF5, BRPF1, ZC3H15, TANC1, RNF187, PITPNC1, PITPNB, AP2M1, ZDHHC22, BTBD2, DDX41, B3GLCT, IGSF3, POLR3F, MLF2, HTR7, RAB1A, PTPN3, WNT3, CCDC87, MB21D2, SLC4A1AP, CPTP, LRRTM1, ZSWIM3, METRNL, USP19, PANK1, RASSF3, TBK1, SLC17A6, WNT5B, WDR24, RNF182, CACNA1G, SLC23A2, ZNF223, TUBA8, IL1RAPL2, CLMN, TMEM41A, DENND2D, CYC1, WNT2, NANS, MRPS23, PTGES2, SLF1, ARPC1A, VPS8, MAD2L1BP, CHST2, ZFHX3, BABAM1, AKR1C1, SLC33A2, CDIP1, AARSD1, YARS2, C12orf43, ETV6, RIMS3, RAB4A, SEMA3E, FAM209A, NDEL1, ADGRA1, TCF7L2, MANBAL, SPATA22, SPOCK1, FRMPD1, LRSAM1, GPR137, ZNF804B, ERG28, CASQ2, MOCS3, PLEKHA5, URGCP, KCNC2, CDH6, TEAD4, LDOC1, DNAJA2, TPGS1, SMPX, GSG1L, TAFA3, ARFIP2, POP7, CAMK2D, ASPDH, CD247, KLF12, RABGGTA, KLC2, MMP15, PSMG1, RGS8, SOX14, RTTN, CPNE9, DNAJC8, RGS16, RORA, RTF1, STIP1, ELMO1, ZMAT4, CTNNB1, MATN3, ASAP1, CHRNA6, SPOCD1, XKR4, GABBR1, AIRIM, ABCC3, HYAL3, POLR2B, GABBR2, SMCO2, MEN1, PGAM5, ASIC4, ABCB10, DOK3, CCDC68, TSPAN2, DDX28, ATP2A2, ANKRD9, GPR4, LKAAEAR1, PPP1R12C, MKKS, WLS, CACNA1C, PRL, FGF22, TAFA4, VPS33B, TENM4, RMND5B, ATAD2, ERAL1, FOXP2, ZBTB21, GPA33, LYPD6B, MVD, TP53I3, ANGPTL6, FRAS1, PCP4, BBS7, COL10A1, GDPD5, NUDCD1, GALM, PPIAL4A, SHOX2, UBL4B, SESN3, DBNDD1, KCNK13, PCMT1, BTRC, MCF2, SAE1, HRH3, VOPP1, CLTC, RTEL1, SMIM8, TSPAN14, ILDR2, EPHA1, CHRNA2, CDK10, OSBPL5, C1QTNF2, GRINA, NOD2, EXTL3, L3MBTL2, GRID2IP, BCHE, N4BP3, C11orf68, REX1BD, MRPL4, STXBP6, VANGL1, PSMD1, GRIN2D, PLCB4, GFUS, FLAD1, FZD9, SLC35B1, NRBP1, ABHD12B, C19orf47, AMIGO1, CHRNA4, SIRT6, PRPF19, ANKRD34C, NMT2, CUL1, SNRPB, RDH12, ARPC4, ARF5, EPN3, TUBG2, PCOLCE2, TMEM108, BRMS1L, TMEM242, QPCTL, CIT, HIF1AN, GSR, HMGA1, MLST8, TMEM163, SLC25A11, FSTL4, DSTN, CASR, SMYD3, QTGAL, HDAC9, SPTSSB, DMBX1, ATP2C1, TAF5, PTPRJ, NEURL4, ARID5B, ABCB9, ADGRG6, LYPD6, STOML2, VDAC1, MEI1, ACSL3, SEMA4G, CRELD1, PCDHB14, KLHL41, AP1S3, ANKRD46, PTPN4, ACTL6B, COPS7A, ADCY8, TMEM50B, GRIP2, KCTD17, FAM135A, PRICKLE1, PEX11B, SLC25A27, PBX4, NTNG1, TINCR, TMEM65, RGS3, IARS1, OPN3, SLC8A1, STK35, FAM32A, AP2S1, PLA2G15, TMEM131, F8A3, TESK1, CREB3L3, PRKCH, EFNA2, CELF2, ALKBH4, CNTN4, PDGFRL, PITPNM1, TRMT10C, FNDC5, SAMD5, LRTM2, OTUB2, ALDOA, IFT57, DEFB115, PALM2AKAP2, GDNF, TEX30, PUS7, CYLD, VASH2, IDI2, GPI, PLS1, LRRC39, ZNF526, ARHGAP10, CYP27C1, NPPC, MRAP2, LHFPL3, NRBF2, RUSC2, KCND2, KCNQ3, CTSC, PDE3A, VWC2, COPS8, ADRA1D, LRRC66, FAM20C

Column: mmc1.xlsx-10_WGCNA_SZ_common_variants-Unnamed_7
Genes (404): THBS3, NPTX2, TBC1D31, RIPOR2, PDZD4, TMEM198, GNPTAB, ITGA9, NCOA2, PANK2, STUM, CELSR2, SSTR2, FAR2, PCLO, CNKSR2, SHANK2, PSPC1, TCF4, PTK2B, LRP12, FAM204A, DLG4, CDH9, PRRT1, ZNF512B, ENTPD6, PURG, TRMT44, IGF2BP3, ZNF667, HSPA14, PLK2, LRRC7, TRAIP, ACAP3, PRB4, ZNF436, FAM171A2, DOK2, FILIP1, C2CD2L, GRM5, SEMA4F, SLIT1, UPP2, SLC4A10, ARPC2, NELL2, LRRC57, VPS13A, DOCK4, CPLX2, ST6GALNAC5, KLHL23, GRIA1, ADGRB2, CRACDL, KIAA0753, LMTK3, MNT, POLR1D, EGR3, GPR22, ATXN7L1, FBXO21, GRIN2B, CHERP, NCDN, NPHP4, PCDHGC5, NTRK3, SYNGAP1, AK5, ZNF469, TOPBP1, LINGO1, RNF112, LDB2, MMP17, KCNK4, UNC13A, ATF7IP2, LARGE1, CACNB1, PHYHIP, P2RX5, CDK5R1, NEK10, SNTG1, GABRA2, ENTREP2, AHRR, RBFOX1, SCN2A, FBXO34, LRFN4, FHL2, SNX32, TBC1D26, ABI2, RAB40B, BSN, CDK17, SVOP, ZNRF1, MOXD1, WDR17, S1PR4, PPP1R13B, BRD4, C4orf50, F12, AGAP2, LMO7, FRRS1L, PLEKHG5, C14orf132, RYR2, SOCS7, CLMB, TLE1, CDC42SE2, ZC3H12B, MAPK1, LEMD3, DUSP19, SMPD3, R3HDM4, DEAF1, TDRD9, ZNF831, MYBBP1A, PSD3, BAHD1, ABHD13, ST3GAL2, FHIP2A, ARRDC1, LRIF1, STRN4, SLC30A3, PGBD5, SIRAL1, FAM131A, ROCK2, MTA3, PPP3R1, MYT1L, DLGAP1, CATSPERZ, TCF20, FOXG1, SEMA5B, GRIN1, KCNN1, RAB12, MTMR12, CCNY, MTMR1, CAP2, BTBD9, NETO1, JPH4, TRAPPC6B, GABRB3, SNAP47, CPT1C, FOXD4, CACNA1D, WDR86, CHD5, DPYSL4, EIF4E3, KCTD13, EGR4, PPME1, B4GALNT3, ATP6V1H, ERLIN1, TRIO, SYT5, CELF5, FGFR1OP2, TMEM250, MRTFB, ZNF382, MAST3, PPP4R4, MRC1, E2F3, FBXL18, CCDC34, FAM151B, SPEG, PRKCI, CAMK2B, SLC12A8, SYN2, TMEM121B, SUB1, ICAM5, BAIAP2, CA7, SEMA6B, B3GALT1, RASGRP1, CAMK2A, CSNK1G1, ABR, IQCJ, DBN1, IP6K1, IDS, MBD5, USP46, GRHL1, LRRFIP1, ADD2, GRIA2, PCDH1, PIK3R2, FKBP1A, CAMK1, CDC40, VPS37B, PCDH8, RAPGEFL1, TRIM33, CCDC171, SPANXN2, KCNQ5, POM121, NXNL2, COG1, ZNF749, SYNPO, SHANK3, NPTX1, CSMD1, RPS6KL1, GPD2, PACS1, PRKCG, FMNL1, ARL14EP, LIMD2, PCNX1, PLPPR4, BMP8B, MEF2A, ANXA11, CNR1, TMEM74, CNIH3, FAM78B, TLN2, KLHL36, KIF3B, HPCAL4, PTGR1, PPP1R9B, DRP2, UBALD1, SLITRK3, PACRGL, ZNRF3, CCSAP, CAMK1G, CNOT12, PDE1A, ZNF91, L2HGDH, MAZ, PPP3CB, ERICH3, GRIN2A, SGIP1, DCLK2, TNNC1, PLXNA1, NAGPA, NCOA1, ACVR1C, JAKMIP1, CEMIP2, SHCBP1, PSD, DGKZ, RASA2, GLT8D2, VSTM2L, IFNGR2, PXYLP1, ADGRL1, ISL1, PDE2A, CNTNAP3, AHDC1, CAMK1D, PRRC2B, ZNF184, CHSY3, HOOK1, CACNA1I, NPTN, UTP4, ENC1, NIN, GRIA3, NACC1, RASGRF2, KCNIP2, SYT7, CX3CL1, SUGP2, RAP2B, JPH3, TOGARAM1, ZNF735, LHX2, S100P, HNRNPLL, MMD, CAPN14, DPF1, DLGAP4, DAPK1, SLC68A1, ABRACL, ACTR3B, KALRN, CELF3, ANAPC7, SLC16A2, CXorf49, SIPA1L1, LGI1, WASF1, ARHGAP26, SOHLH2, PRRT2, ARHGEF4, ZNF519, ICA1L, PCDHB12, TRIM9, KLHL2, PCDHB2, TANC2, RASAL2, HPCA, HEATR3, EXOC6, SH3RF3, STXBP5L, CACNA1E, SUFU, DLG3, PRDM15, ULBP2, PLPPR2, MSH3, DMTN, USP25, REXO1, PLPPR5, FKBP1B, KCNG3, EPHA6, JPH1, SKI, SPMIP2, RASGEF1A, TTC3, ABHD17C, METTL26, FBXO10, YWHAZ, GABRA5, CFP, KCNT2, ZNF391, UBE2W, NOL10, NLGN2, NCAPG2, TRIM11, LY6E, SMARCA2, IL34, SEH1L, GIT1, RAB11FIP2, TENM2, C7orf57, FAM149A, GFOD1, INKA2, OVGP1, TSC22D1, SH3GL1, SYT16, FOXJ3

Column: mmc1.xlsx-10_WGCNA_SZ_common_variants-Unnamed_8
Genes (515): CHAF1B, SIRPA, NICN1, MGAT5B, TDO2, PAK5, FAM3C, GAST, GLB1L3, RGS7, VSNL1, BCL7A, STX3, GLP2R, C5orf34, GALNTL5, KMO, TMEM132B, STX1A, DOCK3, CA11, PCDHB6, FUT5, CHIT1, TEX29, KCNB1, VTA1, LCE3C, DAGLA, SIRPG, LMO3, TSPOAP1, EHBP1L1, R3HDM1, ANXA8L1, LRATD1, CDH10, SH2D1B, ARK2C, GCNT4, KATNB1, GALNT17, SLITRK4, DOC2A, CENPF, KIAA1549, CHRM1, NELL1, JAZF1, SSX2IP, MAP2K1, DHRS7C, ATP6V1B1, C17orf58, OSBPL3, HSPB3, PAH, GLDC, PRKAA2, NUAK1, MLIP, PPL, ZNF771, DLK2, FAP, ARL4A, MAL2, KIF17, SBNO2, HSD11B1L, ERC2, EPHX4, CACNG3, KLHDC3, ATOH7, ROS1, LANCL2, SMIM43, ZBTB22, DCLK1, MTPN, RHEBL1, MAPK11, SCG3, TKFC, MEIS3, LGMN, CLOCK, ARHGAP32, TTBK1, ANKRD62, ZBTB16, NUDT4, ZMYND19, KIFC2, KIAA0513, ST6GAL2, SYTL2, SOHLH1, VPS41, SPRYD3, RAPGEF2, DLGAP2, MAPK12, MGLL, OXCT1, GPR160, ANKRD34A, ADAMTS8, PLXNA2, ARL4D, MCHR2, KCNJ4, MEGF8, OR4D10, ITPR1, ARMC9, FANCA, RTL10, FEM1B, CALHM2, DPP4, ZNF697, ARG1, CNTN5, TWF2, DAGLB, FRMPD4, TMEM240, CCND2, LTK, TMEM132D, HECTD2, OR14I1, CDKL1, OVOL2, WNT10B, EIF4A2, CYP26A1, FAM171B, NARF, ACOT4, XYLT1, SMAP2, KCNH3, KLK7, KCNS2, GPR21, BTBD8, PPEF1, NFKBIE, AKR1E2, BMAL1, TNNT3, TAGLN3, SLC39A10, AP1S1, BMAL2, RGS4, ADCY2, KCTD16, NPPA, CNRIP1, HDIP1, STEAP2, UNC13B, EPN1, BMERB1, PITPNM3, PRPS2, PKNOX2, GDA, RCVRN, CCL1, RFPL1, PPP1R37, LMO4, STX19, MPP7, TBR1, PERM1, THRB, STAT6, ST8SIA5, RMI2, NDFIP2, ZNF346, ZNF48, PACSIN1, KLF10, FLRT2, TTC9, MYOM2, DIRAS2, CDC6, ATRNL1, LRRC8B, UBP1, CRYM, RASL10A, ETV4, UBXN2B, NRN1, PPP1R12A, MAFB, DCAF6, NTN4, CCK, PRSS16, MAPK10, FBXO41, GUCA1B, C1orf115, ANKRD24, KRT16, SLC22A9, DUSP6, TRIM54, PSORS1C1, RTN1, SSBP3, CIBAR1, GNMT, VIPR2, SEC24D, MRTFA, WNT7A, DPP10, TESPA1, NAV3, VPS26B, OLFM1, SOWAHB, OR1N2, AHSG, SLC25A45, SLC35D4, B3GALT2, ENSA, SLC35F1, SNCA, TASP1, ATP1A1, TNNI3K, CASQ1, MIEF2, HRH1, SLN, RASL11B, SPARCL1, MPPED1, AGBL4, SIRPB1, AP4S1, ATP8B1, NEURL1, EMID1, OR2L8, CAMKK1, IER5L, LRRC4C, RPH3A, TMEM8B, NWD2, EXTL1, PPP3R2, RND1, SLC17A7, RUNDC3A, MRPL28, HGF, EFCAB5, LYZL4, PCDHAC2, UBE2M, STAMBPL1, KCNIP3, KCNF1, RASD1, IQCF3, PKDCC, DNAL4, SLITRK1, MMP23B, PPP1R26, IL36B, SHROOM2, KHDRBS2, MADD, BRPF3, ZNF648, ARHGEF9, PDS5B, CALML3, PITPNM2, IGFL4, TERF2, FAM110C, PRDM2, FAM81A, ASGR2, PDXP, PRTN3, TICAM1, MICAL2, TPST2, SLC26A4, CTNNA2, CCDC3, KLHL18, FAM163B, MRPS30, AUNIP, KCNS1, MCM6, EMX1, NLK, ADCY1, ETS2, CCKBR, HTR3B, COL26A1, ABHD8, DENND3, INCENP, DUSP2, RS1, ARX, MAEL, PPP1R14C, SAMD12, CERS6, FUT9, HTR1F, CTC1, THEM5, LNX1, PLEKHM2, SOBP, TSPAN7, KIAA1549L, MYRIP, TAFA2, SLCO2A1, METTL21C, ETV5, ZNF74, NEDD4L, CUX2, HLF, STYK1, OR52K2, ZNF628, PTGS2, ADTRP, HOPX, POU6F2, DNAJC5G, INPP4A, SHANK1, MUCL1, NRG3, NBEA, C12orf42, PTPRR, ID2, LRRK1, TMEM268, TTC19, SKIDA1, KRT17, AACS, CHN1, MATK, BASP1, SLC39A4, RAB40C, IL12RB2, MCF2L2, SLC44A5, ZNF623, RAPGEF4, HOMER1, CRIP2, TIPE1, SYCE1, CIP2A, MAP3K10, TOLLIP, MCM4, CAMKK2, TNN, MEF2C, MYL3, ANTKMT, KCNH1, SLCO4C1, THEMIS, GYPE, BRINP2, LRRC73, PAK6, SHC3, OSTN, GGCT, KCNMA1, GLMN, CABP1, ARF3, MEMO1, MMP16, MAP1S, PKD2L1, SATB1, NTNG2, MCHR1, ARHGEF12, SEC16B, KIF21B, CREG2, WDR46, MPND, TAMALIN, NPAS2, PTPRT, SLC60A1, DCBLD1, ZDHHC23, RFTN1, FRMPD2, BAIAP2L2, SLC22A10, LCN15, LRRC28, PRKN, GNB1L, PRMT8, STK32C, CRY2, ARNT2, RTN4RL1, C1orf21, CRYGN, HS3ST2, KRT33B, GFRA2, HTR2A, BAP1, BID, CACNB3, TBC1D25, EFNB2, AQP9, CLRN3, PDP1, NTRK2, LHX6, SPRED2, GPR61, HIVEP2, BCL11A, ACVR1B, LRFN2, PYDC2, PDZRN3, UNC5A, LRRC4, LAMB3, KHDRBS3, CSGALNACT1, GABRB2, H2AZ1, PI4KA, RXFP1, NECAB1, RPUSD1, CHRM3, TSPAN17, NRGN, ARHGEF25, RGS12, CAMK2N1, KCNV1, LRRTM4, ZNF541, NOS2, BEND5, TSTD1, FMN2, CYRIA, RTKN2, HGFAC, SRF, TUBGCP4, FREM3, IPO5, SLITRK5, DGKA, RAB15, CORO1A, OSCAR, C1orf216, SGSM2, BOP1, SPRN, SATB2, GPM6A, TIAM2, ATCAY, PKIG, FBXW7, TSHZ3, ISLR, CHST1, ADGRB3

Column: mmc1.xlsx-10_WGCNA_SZ_common_variants-Unnamed_9
Genes (184): BCAS4, NPTXR, NSMF, GRK3, PIM2, PRKCA, PKP2, UBXN6, SDK1, ZBTB18, SLC25A22, UBE3A, MYBPHL, MAS1, RFC5, ARHGEF3, EPS15, DMXL2, ECPAS, PRXL2A, ALPK1, CNIH2, CARMIL2, NOS1AP, METTL1, PPM1E, FZD1, OLFML2B, SOCS2, SPHKAP, CPNE6, KCNG2, UBR3, PRKAG2, FEZF2, PRKCE, VSTM1, WDR47, RSPO3, NRP1, FKBP5, TULP1, EFCC1, LIPG, SUSD4, GNA11, EPHA5, B3GAT2, ARL15, DCC, CDK14, AFF2, SLIT3, CPNE8, POMT1, NEUROG2, PORCN, LMBRD2, NR3C2, STK38, TIPE3, TTL, GINS2, TTC39C, CNTN1, TSPAN16, CAPZA2, CPNE4, KCNMB2, NR4A3, CHCHD6, REEP6, SIPA1L3, FCN2, NEURL1B, NPY2R, PFN2, DUSP23, TMEM178A, ARC, TAFA1, NECTIN3, C1orf52, BBLN, HS6ST3, GHSR, ZDHHC19, HYCC1, WDR26, APLF, PARP8, NT5DC3, ELMO2, COL24A1, CCDC169, TMT1B, ARRB2, BIRC3, MASP1, PPP2R5C, TSPAN18, MYLK4, KCNN2, ACTR3, BLTP3B, LATS2, PTPRE, PRDM8, VXN, ITGA4, WIPF3, MSC, CCBE1, RIMS1, EHBP1, KIT, SCN3B, YDJC, CARM1, PPFIBP1, NEUROD6, LIN7A, PRICKLE2, MAP4K3, SKA3, IRS2, COL4A1, ATP7B, DUSP4, HOMER2, KPNA3, ABI1, NUP93, PTPRG, ZWINT, SLC9A2, PELI1, GLRX, SULF2, TOMM34, CALN1, COL25A1, NEK2, DYRK2, LRRN2, TG, NEUROD2, TSLIG3A, NDUFAF7, FAM241A, BHLHE22, ACVR1, MLLT3, PNO1, RECK, WASL, ARID1B, CLSTN2, NLGN1, PTGS1, EPHA4, NRIP3, NOCT, ING5, TMEM150B, DNAJB5, AJAP1, RARRES1, UBE2E2, MORC1, B4GALNT1, SLC24A3, TRHDE, TGFB2, SYN1, SH3RF1, ZNF69, SHISA6, GALNT18, HUNK, DOC2B, CAPZB, FOXD4L5, SERTM1

Column: mmc1.xlsx-10_WGCNA_SZ_common_variants-Unnamed_10
Genes (465): YARS2, SMYD2, LRP8, CALM3, MICU1, SLC25A11, TUBA4A, DNAJC30, MAPK8IP2, RETREG2, TUBA1B, RUSC2, ICA1, DSTN, PRSS2, PIGZ, C12orf43, GNB5, MDGA2, B4GALT5, MAP3K13, MVD, UBE2Q1, RPTOR, POP7, GDAP1L1, RNF6, WDR24, GNG3, MTFMT, TRIB2, MGAT3, SLC6A17, RABGGTA, BRF2, EEIG2, HK1, INSYN1, ANKRD13D, YWHAG, TMEM242, AP2S1, NANOS3, LRSAM1, TMEM177, RNF175, SMYD3, PREP, SYT13, VDAC1, RIC3, PPIAL4A, IARS1, GLT1D1, ATXN7L3, EHD3, USP5, ARHGAP44, DDX41, CKMT1A, EEF1A2, ZYG11B, KLC2, ATP6V1A, CDK5, ATP6V0E2, PCSK2, EXTL3, CDH12, WDR37, PPFIA3, LDOC1, ERAL1, NIPSNAP1, HERC1, COPS7A, SMS, SLC1A1, SEZ6L2, PSMD1, CACNB2, TBC1D22B, RAB39B, SRC, TIMM44, ATP6V1C1, DYNC1I1, MEN1, WSB2, TUBG2, SLC2A6, ZSWIM3, TTYH3, RHOV, GLS, TRAK1, RTN2, SHOC2, POLR3F, ANKRD46, MAP1A, TUBA1C, FAM20B, FAM32A, BABAM1, DNAJC8, TCERG1L, RAB1A, PRKAR1B, NRXN1, PAK1, SPATS2, TAF5, TRMT10C, CAMSAP3, ATL1, NRSN2, OPCML, KLHL8, TPX2, MRPL4, ME3, TRUB1, OTUB1, SYT1, NSD2, SLC37A3, LPCAT4, CLTA, ASH2L, GLS2, SLC39A3, ICMT, FLOT2, TCEA2, PTPA, MRPS23, TBPL1, OLFM3, MON1A, FBXO40, DHRS11, MRPL3, RAI2, NRBP1, NEURL4, GABARAPL1, CTNNBIP1, AARSD1, MDH2, TRPC1, COPS8, FBXO33, URGCP, ABCA3, SNCB, BEAN1, AFTPH, RAD23B, KIAA0408, PDE4D, SPDEF, FOXRED2, GPR162, PRKCZ, SPTBN4, MARK4, PPP5C, NEU1, ATP6V1B2, GPR137, CPTP, TOMM40L, SV2A, MANBAL, NDUFAF5, CPEB3, ARHGAP20, RUSC1, SLC12A5, ZBTB45, PPP2R5B, PNMA6A, RAB6B, SH2D3C, MLST8, ATG5, CNTNAP1, RNF123, STOML2, EMC9, CAPN1, MAPK8, CARS1, SLC4A1AP, SMIM8, PITPNB, HMGA1, DOK3, MYCBP2, FGF22, CDK16, C11orf68, PFKP, NRCAM, ALKBH4, FBLN7, OCIAD2, CLSTN3, ZNF142, LONRF1, MBLAC1, CCAR2, MLF2, ACOT8, ABCB9, FAM89B, NCALD, DNAJA2, OPRL1, ATP6V0D1, SENP3, SGTB, REX1BD, RETREG3, HECW1, STIP1, FARSA, DDX28, CIDEA, C11orf87, TPGS1, SPAG5, MAD2L1BP, UBE2K, ARF5, RPP14, RIPPLY2, FAM135A, AARS1, ATP6V0C, MOCS3, RNF41, SAE1, CCDC85B, GABRA1, ZFP1, ANKRD2, ZNF526, ZYX, PTGES2, ZNF25, RMND5B, TTC7B, OTUD3, C22orf39, FBXO44, STRIP1, TEX47, ARPC4, CTSB, RAB3GAP1, NDEL1, HS6ST1, GSK3A, PDK1, STMN3, CDC34, HYAL3, PSMG3, SH3GL2, PRKAG1, ATP6V1G2, APBA2, ENOX1, UGCG, PCDHA11, RHEB, RNF11, POLR2B, MKKS, NCKAP1, TMEM160, COMMD7, KRAS, YWHAH, VPS33B, CUL1, TMEM70, TTLL12, NKRF, HIF1AN, BTRC, FAM234B, CDCA5, CDIP1, PINK1, TMEM170B, LDHA, TUBB2A, C19orf47, YPEL4, PPID, COA7, MYO5A, DUSP3, PEX11B, PRPF19, PIP4P1, HPRT1, USP19, SIRT6, ENO2, DOP1A, GET3, FBXL15, WNK2, PHLPP2, RFPL3, UBE2T, SV2B, PPP1R12C, DNM1L, FLAD1, GSK3B, SRGAP3, AMPH, HMGB3, PUS7, CADM2, NAP1L2, CHML, MICU3, ARPC1A, TFRC, CEP170B, TPMT, GPI, CLTC, RNF8, MCOLN1, FAM209A, KIFAP3, HTT, BRPF1, FGF12, L3MBTL2, TMEM81, PSCA, SCAMP5, UGP2, CCDC87, PGAM5, CACNG2, STMN2, FAXC, GRK2, CDK10, CIDEC, MDH1, PIP4K2C, FSD1, SPRYD7, HPS6, YPEL3, AP3B2, RNF187, CEP15, QPCTL, RAB3A, WDR7, SCN2B, DDX10, MAPK9, SYP, ARHGEF11, KIF3A, CYC1, CSTPP1, TSC22D2, SLC25A12, SREBF2, RTF1, GRINA, YPEL5, ADAM11, BTBD2, F8A3, RAP2A, SUCLA2, RITA1, MAP2K4, DNM1, MOB4, RTEL1, NUDCD1, COX7A1, EVL, VPS8, CTPS1, CRELD1, GPC1, AP2A1, SNRPB, ALDOA, ZNF425, IQSEC1, C9orf40, PSMG1, NRBF2, CLSTN1, LRRC20, FNDC4, TEDC2, KIAA1217, MTMR9, ZNF517, EIF4E1B, ARHGDIG, ACTL6B, ARF1, LHFPL4, HSD17B1, EID2, CHGA, GFUS, HAGH, RAD18, EFNA3, CLTB, PPP2R1A, ZNF554, MAP7D2, IGSF21, ST3GAL3, NMNAT2, CNTNAP5, ZC3H15, AP2A2, MLLT11, BICDL1, LYSMD2, STRBP, DNAJB14, NUDCD3, SIDT1, ARFIP2, STUB1, DOK6, LUZP1, RB1CC1, KCNK12, AP2M1, UNC79, SLC33A2, PIN1, PCMT1, STAU2, AP3S1, AMIGO1, ATP6V0A1, MOAP1, NSF, FBXW5, DGKE

Column: mmc1.xlsx-10_WGCNA_SZ_common_variants-Schizophrenia_common_variant_overlaps_with_WGCNA_modules
Genes (44): MCHR1, SLC35F1, PITPNM2, KCNB1, GPM6A, KLF10, MYOM2, SEC16B, LRRC4, PTPRT, ERC2, C12orf42, RTN1, AGBL4, DCBLD1, PRDM2, FANCA, FUT9, MMP16, TTBK1, PAK6, SIRPG, CHRM3, UBXN2B, KCNH3, CNRIP1, SNCA, MEF2C, LRRTM4, GFRA2, THRB, SATB2, NELL1, CTNNA2, SOBP, LRFN2, BCL11A, PLXNA2, MRPS30, FRMPD4, KIF21B, KIAA1549, EMX1, AP4S1

Column: mmc1.xlsx-10_WGCNA_SZ_common_variants-Unnamed_20
Genes (36): PLK2, KALRN, GRIN2A, KCNQ5, ITGA9, PSD3, NTRK3, PCLO, CAMK2B, CACNA1D, SYN2, SLC4A10, CNKSR2, SYT16, MMD, GPD2, KLHL2, PPP1R13B, CSMD1, SMPD3, PTK2B, TRIM33, LINGO1, CACNA1I, SHANK3, TLE1, TCF4, GRIA1, TCF20, NPTX1, JPH3, MBD5, TRIM9, PPP3R1, ZNRF3, MYT1L

Column: mmc1.xlsx-10_WGCNA_SZ_common_variants-Unnamed_21
Genes (20): SPHKAP, NRP1, TSPAN16, TRHDE, HS6ST3, SH3RF1, CALN1, PRICKLE2, NPY2R, RIMS1, SIPA1L3, ARID1B, MLLT3, NPTXR, EHBP1, DCC, LRRN2, KCNG2, HOMER2, SDK1

Column: mmc1.xlsx-10_WGCNA_SZ_common_variants-Unnamed_22
Genes (28): IFT57, ETV6, GDNF, CNTN4, LHFPL3, PRKG2, ATP2A2, INPP4B, ADRA1D, RGS8, PITPNC1, KCNC2, WNT3, CACNA1C, ZMAT4, RORA, PANK1, SLC8A1, VWC2L, SLC8A3, KIRREL3, CPNE7, CACNA1G, CCDC68, CHST2, GABBR2, KLF12, KCNQ3

Column: mmc1.xlsx-10_WGCNA_SZ_common_variants-Unnamed_23
Genes (33): MLF2, RPTOR, TTC7B, OPCML, NUDCD3, AP3B2, SMYD2, CACNB2, SLC39A3, MAP7D2, PPFIA3, SYT13, LONRF1, STIP1, C12orf43, C11orf87, ENOX1, PCDHA11, MYO5A, EEF1A2, CDH12, TTYH3, EFNA3, STMN3, ST3GAL3, NMNAT2, OLFM3, MOCS3, SREBF2, LPCAT4, TMEM170B, GPR162, MGAT3

Column: mmc1.xlsx-11_WGCNA_ultra-rare_variants-pink_M6
Genes (12): C17orf58, MCHR2, SLITRK5, SOBP, HIVEP2, KCNV1, MPPED1, KHDRBS2, CHAF1B, HDIP1, DAGLA, SATB1

Column: mmc1.xlsx-11_WGCNA_ultra-rare_variants-white_M4
Genes (13): ZYG11B, ATL1, SV2A, C22orf39, NRXN1, SPAG5, RB1CC1, STRBP, PREP, PSMG3, CUL1, MYO5A, HERC1

Column: mmc1.xlsx-12_WGCNA_PPI_genes-Antique_white_M12
Genes (27): REX1BD, TMEM242, MRPL4, MTMR9, CNTNAP5, ZYX, RPTOR, FAXC, MANBAL, PPFIA3, GLS, UBE2K, CIDEC, GABARAPL1, SNRPB, HYAL3, F8A3, TCEA2, RFPL3, TFRC, LRRC20, MLST8, ZFP1, NRCAM, AP2A2, CAMSAP3, ABCA3

Column: mmc1.xlsx-12_WGCNA_PPI_genes-brown_M11
Genes (6): CLMN, LRRTM1, N4BP3, LEF1, GDPD5, PRKCH

Column: mmc1.xlsx-12_WGCNA_PPI_genes-midnight_blue_M1
Genes (7): CAMK2B, GPR22, GRIA1, ARRDC1, FBXO10, CAMK1, ABI2

Column: mmc1.xlsx-12_WGCNA_PPI_genes-pink_M6
Genes (5): RTN1, TDO2, ARHGEF12, RUNDC3A, SIRPA

Column: mmc1.xlsx-13_PPI-1X_PPI_genes-human_gene_symbol
Genes (54): SNRNP70, PAK1, CLK2, TSPYL2, ATP6V1C1, SBF1, ATP5F1B, SNX14, TPM1, NTRK2, MAMLD1, CKB, NCAM2, NDUFB9, TSPAN13, SPOCK1, DBNDD2, VGF, TLCD3B, ARIH1, CACNA2D1, FKBP10, DLAT, TSPOAP1, DYRK1B, AVEN, STRBP, SETD3, NPTN, NEDD4L, GRIA1, RTN4, ARRB1, CS, MPI, ATXN7, AAK1, TANC2, FBXO22, STIM2, MAT2A, COPS7A, MARCHF6, SMARCB1, RGL1, MIB2, JUN, GPCPD1, ABCE1, CAMK2B, SUN1, CTSA, FUS, SRSF11

Column: mmc1.xlsx-14_Midnight_Blue_PPI_genes-human_gene_symbol
Genes (10): GRIA1, TANC2, FRRS1L, NIN, NPTN, CAMK1, ABI2, CAMK2B, CCSAP, BRD4

Column: mmc1.xlsx-16_Novel_PPI_core_synaptic_gene-Novel_PPI_core_genes_in_synapse_SynGO; mmc1.xlsx-16_Novel_PPI_core_synaptic_gene-Unnamed_1; mmc1.xlsx-16_Novel_PPI_core_synaptic_gene-Unnamed_2
Genes (8): CAMK1, TANC2, NTRK2, ABI2, SNX14, TSPOAP1, PAK1, FRRS1L
